Source: Rummagene, which extracts columns of genes from supplementary tables. Genes are given as human symbols even where the study used another organism, and not in the table's order.

Genes (1313): HRAS, TNIK, DNPEP, LAMP3, NRG2, TBC1D9B, TUBB4A, ATP6V1C2, PRKAR1A, VPS33A, HSP90AA1, GNAI3, CTSA, BBC3, RYR1, HSP90AB1, DICER1, INS, ATF6, TICAM1, PLAU, ITPR3, FGFR1, CLOCK, MTDH, ALPL, RPTOR, WDR45B, SIM2, ATP6V1G1, STBD1, PRKN, KRT74, DYNC1LI2, PTPA, STK25, POC1B, ACTR3B, SPATA13, ERO1A, NLRP7, CETN1, CAPN14, MID2, KIF25, SLC7A8, DNAJB9, MAP4K5, UGT2B10, SNAP29, PAK5, TBC1D10A, BECN2, BDNF, TFE3, UGT2B4, PPP2CA, RAB3GAP1, SLC3A2, GABARAP, PTEN, RETREG1, PRKCA, PPP4C, TBC1D7, MAP4K3, GSK3A, CCL2, AKT1S1, CAPN10, TGFBRAP1, PGA3, VDAC2, NAPSA, AP1G2, TLK2, CDK5R1, RUNX3, DAP, MX1, TACR2, DYNLL1, AP2M1, PLEKHF1, CDKN2D, AP3M1, RSL1D1, TMEM150B, PPP1CA, TRAF2, PRKAG2, HDAC1, MCOLN1, RIPK1, PHB2, ERBB4, NOS1, LEPR, MAP2K4, MCOLN3, NACC1, NFKBIA, PDK1, PPP2R5D, EIF4E, CXCL14, ING2, VAMP7, AXL, TM9SF1, PIK3C2B, RAB1B, GRAMD1B, TPR, CASP4, ATP6V0D2, FLCN, TUBA1C, LGALS8, INHBA, CAPN9, ACBD5, HDAC6, RALB, CAPN5, ANKK1, DNM3, VPS37D, AP1B1, DDIT4, SLC1A2, UGT2A1, SEC23B, NDRG1, NRG1, CHMP7, SMAD4, KAT6B, CX3CL1, KRT6A, ATP6V1E1, DEPTOR, VPS37A, ATG16L2, AFG2B, DES, SNX6, NLRC5, PPP1R15A, CDKN1B, GBF1, MTMR14, DYNC1I2, TUBB6, ING1, NLRP13, LETM1, AP4M1, UBE2D2, LAMTOR1, CSNK1D, KRT6B, BNIP1, TCHP, NCOA4, WDR24, ATG12, TMEM39A, IRS1, ICMT, STX7, MFN1, PIK3C2A, UBAP1, PLAT, VPS37B, APAF1, VPS13A, CHMP2B, UGT1A9, TBC1D25, LAPTM4B, STX17, TOMM7, GFAP, LRSAM1, RNF152, SPTLC1, MAP3K14, PPP2R2D, S100A8, SOD1, BRAF, RPS6KA4, ATG2A, IFNG, HARBI1, IRS2, TRAF3, RALA, SREBF1, PEX5, EPG5, UBA5, PPP1CC, SPNS1, RNF41, NLRP9, ATG7, TUBA8, AP2A2, LCK, HGF, SLC7A11, TAB3, ABR, SEC24B, SESN3, BECN1, ATG16L1, CAPN13, ERCC4, ULK3, C19orf12, ITGA3, UFC1, DDRGK1, E2F2, PAK3, UBQLN4, VPS37C, WDR45, CELF3, NLRC3, ADPRH, SH3GLB1, PDPK1, TRIM27, IL6, TRAPPC10, TP63, GATA4, HDAC4, TREM2, LARP1, ABL1, DYNLL2, UBB, KRT81, DNM1L, CAMKK2, USP30, KEAP1, KRT83, HTRA2, TBC1D10C, RGL1, VAMP8, KRT76, CAMK1, PREX1, LATS2, PPP2R5C, PRKAA2, LRBA, SMURF1, MX2, ATP6V0E1, RAB12, VPS28, NCKAP1, TMEM150C, KRT18, ATG10, WAC, IL1A, XBP1, IFNA6, BNIP3, BCL2, NBR1, VTN, BMAL1, PLCH2, RELA, GOLGA2, CSNK1G2, POLDIP2, NLRP14, PRKDC, LAMP1, IFNA7, STING1, ATP6V1B2, SEC24C, PEX5L, ZKSCAN3, TUBA3D, MAN2B1, IRS4, CD44, TUBA4B, NLRP4, IFNA10, EXOC7, CDKN2A, EXOC3, SLC7A6, UBE2H, TPCN2, SEC24D, PEX14, CCND1, VCP, DYNC1LI1, MTM1, MTRF1L, RYR2, SERPINE1, EXOC5, FGFR2, MAPK1, GBA1, ERBB3, TRAF1, GAPDH, ACTA2, MTMR1, TRIM38, APP, OPA1, MEFV, RASIP1, KLHL5, SLC3A1, CAMKK1, SBF2, APOL6, KLHL13, CAPNS2, RAB1A, IKBKE, LZTS1, CPTP, IGFBP3, NLRP12, BAX, PRMT1, NLRP1, PRKACB, USP19, KRT82, MBTPS2, MAP1LC3B, ALPI, ATP6V0A1, VAMP3, MMP10, CDKN1A, UBE2N, IGF1, BMP2, EIF2S1, TSPO, TRADD, FYCO1, TUSC1, SNCA, THBS1, ITGA6, MAPT, IFNA16, PRKCB, SGK2, KRT6C, TRIB3, TRAPPC6B, PHF23, WDFY4, SLC38A9, BAIAP2, VPS45, FAS, ANK2, MYL3, ST13, SORCS2, CAPN7, MITF, NUAK1, RHEB, AP1S3, ARHGEF9, HDAC7, MAP2K2, NAMPT, GAA, VIM, SIPA1L3, AKT3, DAW1, NFKB2, SUPT5H, PRMT8, BST2, CYB5A, ATP13A2, UBA52, ACTG2, RALGAPA1, CDKL5, GPR18, MAPK8IP1, EIF4G2, SLC1A1, TOMM5, NTRK2, MAP3K6, TUBA1B, ELAPOR1, DNM2, PNCK, TRIM13, ITPR1, RALGAPA2, ALK, CXCR3, HK2, SNX5, SHC3, BCR, MET, RAB5B, E2F1, TUBB3, PARK7, TUBA3C, SNX4, PCGF1, PRKACA, ARHGAP26, TUBB1, PLCH1, UGT1A1, HSPB1, RGS19, KLHL4, MTERF3, IRF5, SOD2, ARAF, TRRAP, HUNK, PPP2R5E, SLC7A5, VPS13C, ACTG1, PRR5, EIF4EBP1, CXCR4, LPIN1, IFNA4, ACTC1, BLK, STK4, NCR3, TRAPPC1, HSPG2, NEDD4, TNFRSF10B, MAPK3, TRAPPC4, TNS3, TOMM40, MTMR4, PPP2R1A, CDK11A, SREBF2, HMOX1, EGFR, MAPK15, SAR1B, RMC1, USP33, SIN3A, STAM2, LAMP2, LAMTOR5, SH3GL1, PIP5K1A, EPHA4, MDM2, MARK3, APOL1, ANKRD28, ANXA7, SLC7A7, PIK3CA, BRSK1, SCFD1, MARK1, UBE2V1, IKBKG, PRKAB1, CASP8, SGSM2, CDK1, MVB12A, SNX1, CXCL8, BIRC6, TNFSF10, ARNT2, PRKAG3, MLST8, TSC1, ITGB4, RB1CC1, SEC16A, PAK6, VPS39, ATG4B, GHRL, SLC7A9, NRAS, HSPA1A, PKN1, GSN, CDK2, ATM, TUBB4B, BID, WIPI1, PRMT3, ILRUN, RUBCNL, UFM1, PIP5K1C, TP53INP2, TSC2, VPS16, PLCG1, PARL, NKX2-3, RAB11A, HIF3A, KPNA6, FOXO1, INSRR, DCN, MTCL1, PRKCE, SEC16B, CTSL, CAMK1D, KRT71, AP4B1, PAK2, ULK2, GABARAPL1, THBS2, EXOC6, PEA15, AKT2, CLU, IFT20, NFE2L3, CLEC16A, CEBPB, HSPA8, ATP6V1A, NAF1, SIK3, CDK18, CXCL12, CAPNS1, KRT73, PSAP, INSR, PLG, HSPA6, KLHL3, STK36, GPR137B, CISD2, KAT7, MTMR6, FBXO7, FOXO3, PPFIA4, SDHB, KIF5B, ATG4A, PRKD1, TUBB2A, PIP5K1B, NLRC4, KRT85, ULK1, ALPP, KRT5, MTMR2, EIF4EBP3, KLHL17, STK26, UBQLN2, KLHL22, KRAS, RETREG3, TNS2, EPAS1, EEF2K, MTCL2, PPP2R5B, WDR5B, ERN1, CAPN12, VPS35, IRGM, PIK3R2, NPAS3, TRAPPC2, OPTN, GSK3B, BAG3, IFNB1, EPHB1, SESN1, LYST, NFKBID, CSNK2A2, IFNA5, STX8, TRAPPC3, PPP2CB, WDR3, CLTA, HMGB1, PGA4, RIPK2, SUPT20H, FGFR3, EXOC8, AKT1, TRAF4, RPS6KB2, TOMM22, MYLK3, PA2G4, KLHL20, STXBP2, SMCR8, CFTR, IGFBP7, UGT2B17, MYC, SH3GL2, NLRP6, AGFG1, RNASEL, RUNX1, HERC1, DHRSX, PKM, TIGAR, LPIN2, IL6ST, SNAI1, AP1G1, MFSD8, ACTB, ATP6V0E2, KLHL24, VPS36, KLHL18, ITGB1, MAP2K7, LEP, HIF1A, ZMPSTE24, ANKRD44, PIK3C3, DIRAS3, ARHGEF17, VPS26B, IFNA8, PI4KB, KRT79, MINK1, TMEM59, STIM1, USP13, AFG3L2, RAB3GAP2, UGT2B15, ARHGEF4, SERPINB2, SPTLC2, BCL2L1, KAT5, TRIM14, PCNT, UCHL1, IGF1R, CANX, DEPDC5, ARL2, TEP1, UFL1, USP10, POC1A, SLC1A5, VPS13D, RRAGD, AP4E1, SEC23A, NOD1, CHUK, REL, PRKCG, PIK3CB, TRIM34, TUBA3E, SIK2, KAT8, TM9SF3, UBC, ABCB6, PPP2R2A, MVB12B, TMEM74, PLIN2, PPP2R2B, SLC39A1, ZFYVE1, DAPL1, TOR1B, RAB5C, CAPN8, CAMK2G, IL6R, TRIM6, CTSD, NRBF2, KRT75, CDK13, ARHGAP10, PPP2R5A, STX12, EXOC4, IL24, PIP4K2C, ATP6V0D1, TOMM6, HSF1, ATG13, MAP1LC3C, CTTN, ATG4C, GAPDHS, BCL2L11, VPS41, VMP1, GPSM1, TUBAL3, CFLAR, IFNA1, ZC3H12A, SNF8, AP2A1, USP36, MAPKAP1, SHC1, PRKAG1, PREX2, CDKL4, PRKAA1, CHMP4B, MAP2K3, GOPC, BIRC5, BOK, AP1M2, PDK4, ATG14, CAMK2D, VTI1B, AP3M2, CTNNB1, SVIP, VPS25, DAPK2, OCRL, CAMP, DEPP1, HSPA2, TNF, KIF5C, MYD88, NOS3, IL4, COPZ1, CDC25B, CLTC, EIF2AK2, RRAGB, FN1, FBXL2, YES1, RPS6KA3, RRAGA, UGT1A6, SIRT2, CAPN3, EXOC2, CCL3, SIDT2, EPHB2, RUBCN, NRG3, MAP2K5, TRIM17, IRF7, SPG7, IGFBP5, PLCD1, PIP4K2B, BAK1, BNIP3L, PLIN3, TM9SF2, CAMK2B, TGFB1, FOS, VPS51, KLHL1, MAP3K7, FKBP8, STK24, CHMP3, PIK3CD, ATP6V1C1, UBQLN1, EPHA2, BAG1, WDR6, CDC37, EDEM1, RPS6KA6, TP73, MAP4K2, SMYD3, IFI16, CD46, SMPDL3B, TBK1, NEU3, ATP6V1D, EXOC6B, CAT, AURKA, MAPK10, JUN, EEF1A1, KRT8, GPR37, ATG9A, TRIM8, PLK2, AUP1, ATG3, NPRL2, DDIT3, HIVEP2, NFE2L1, ARNT, MCL1, EPHA5, KAT6A, ANK3, SRC, IFNA2, MAPK8, C9orf72, XPO1, SH3BP4, RAB9A, CALCOCO2, ATP6V0A2, STK38, IKBKB, SQSTM1, ARL13B, EPHA3, PTGER2, ATP6V1H, SLC36A1, ATG2B, EIF2AK4, MTMR9, CTSE, EXOC3L4, CSNK2B, EEF1A2, RAB7A, PPP2R3C, IFNA17, MAP2K1, CATSPER4, TAB2, VPS33B, ITPR2, ATP6V0B, ADRB2, TECPR1, EPN2, DYNC1H1, EPM2A, AMBRA1, CASP1, NFE2L2, IRF1, HDAC5, CHMP4C, FIS1, ACTR2, COL3A1, SLC1A7, PAK1, PINK1, GNRH2, SPHK1, CLN3, UBE2L3, ATR, BMF, SNX30, RCAN1, SIN3B, SNRNP40, AFG2A, ATG4D, TUBA1A, UGT1A10, ATG101, TELO2, MERTK, KLHL28, ATP6V1B1, RELB, PIM2, RAB5A, AP1M1, ACTA1, PLK3, FKBP1B, RAC3, ERN2, SIDT1, FBXW7, TUBB8, TNS1, RICTOR, RET, AMFR, PGA5, CDK16, RNASE1, PLD2, S100A9, TNFAIP2, RRAGC, MAP1S, WDR5, MYLK, ATG9B, BMI1, SLC1A6, AP1AR, UBE2J2, NLRP3, DAPK3, RACK1, MUL1, TNFSF15, NFKBIZ, RNF5, FEZ2, IFNA14, TRIM5, LAMTOR2, GRID1, SNX32, CDKL1, TRAF6, HSPA5, RPS27A, CSNK1A1L, WASHC1, DLC1, HUWE1, SIRT1, CSNK2A1, UBE2D3, TSG101, GJA4, CAPN2, HTR2B, MARK4, CELF5, UGT2B28, RUFY4, TRIM22, KLHL12, TBC1D4, DAPK1, CTSB, TLE5, SPARC, ERBB2, PTK6, ROCK1, CAMK1G, KSR1, HBB, GABARAPL2, PPP2R2C, UGT2B7, PAK4, DNM1, ARHGAP42, NLRP5, NUAK2, UBASH3B, PPP6C, PPP2R1B, GAB1, ATP5IF1, HMGA1, ATP6V1G2, PAFAH1B2, EI24, NFKBIB, GABBR2, SLC1A4, VDAC3, PEX1, SOS1, PIK3R4, LACRT, TOMM20, HSPB8, SMPD1, NUPR1, CHMP4A, VPS18, AP2S1, TUFM, SNRK, EIF4EBP2, PRKCI, OSBPL7, CDK17, DRAM1, SYNPO2, SLC39A4, TUBB2B, SLC39A2, ATF4, VEGFA, HSPA1L, FEZ1, RAB33B, FTH1, EIF2AK1, TRAPPC6A, ARF6, YWHAQ, PIK3CG, PDK2, DNAJB1, IFNA21, WDFY3, MTCL3, PRKCZ, ABHD5, KLHL8, CAPN6, CREG1, TRIM21, MAN2C1, RAC1, SHC4, UVRAG, ACAP3, AP2B1, SEC22B, CCR2, PELP1, RPS6KB1, NPC1, NBEA, AP1S1, FKBP1A, TPCN1, SCOC, MEGF10, TM9SF4, CHRND, STXBP3, ACER2, TBC1D10B, FGR, MAPK9, PTK2, CELF1, XPA, TBC1D16, EP300, HCK, WIPI2, RB1, HSPA1B, PEX3, PCNA, TUBB8B, MAN2A2, PIP4K2A, ACTR3, FTL, EIF2AK3, HAX1, SOS2, IL10, IL1B, KLHL2, EPN3, SLC36A4, DRAM2, NPAS2, MTMR3, BRSK2, TRIM65, PRKCH, UBE2A, VTI1A, PRKCQ, PKN3, ARSB, RIPK4, TOMM70, MAPK7, TRIML1, SNRNP70, STAT3, ANK1, FOXK2, AP1S2, ACAP2, PLCB4, TMEM150A, COL10A1, DNAJA3, PPP2R3A, PRKCD, VPS26A, RAB24, EXOC3L1, KDM4A, UGT2A3, RAB39B, MFN2, SLC7A10, RAF1, MAPK14, GPR137, S1PR3, GTF2IRD2, CAPN11, PLD1, PGAM5, SLC39A3, ARFGEF2, MTMR8, EPHB3, MMP14, DAP3, IFNA13, MT3, STK11, PIKFYVE, SIK1, CISD1, MARK2, KRT84, KMT2A, WDR81, COX5A, PRKAB2, TBC1D17, IARS1, IL3, TEX264, ABL2, MELK, ADRA1A, SH3GL3, ENG, SH3GLB2, CASP3, PPP2R3B, AP3D1, MYO3A, CAPN1, GRID2, CTSV, CDK5, SIRT6, IFT88, ATIC, SESN2, RAB8A, NRBP2, TRAPPC8, NFKB1, TUBA4A, GLIPR2, LAMTOR3, KDR, BMAL2, DYNC1I1, TBC1D9, ARSA, NOS2, NPRL3, FZD5, ARFGEF1, EPN1, SMAD2, YME1L1, ACKR5, ATP6V1E2, TRAF5, MAP4K1, HTT, STK38L, PRR5L, FBXL20, TBC1D12, TRIML2, SMG1, HGS, MTOR, RPS6KA1, P4HB, CIP2A, PTPN22, EIF4G1, SHC2, MAP1LC3A, TBC1D14, VDAC1, SMAD3, BIRC2, NVL, KRT72, PARP1, SERPINA1, FUNDC1, PKN2, TBC1D5, WDR41, NOD2, SAR1A, STXBP1, CHMP2A, TRIM68, FADD, MTMR7, BAD, STAM, GRB2, TPTE2, OPHN1, NFKBIE, PYCARD, TP53, CHMP6, EEF2, IL10RA, RABGEF1, EVA1A, LRRK2, COL1A1, ATP6V0C, TFEB, ATG5, LAMTOR4, TRAPPC5, FOXK1, EIF4E1B, QSOX1, EXOC1, RAB10, CHEK1, SNRPE, NLRP8, CLTB, TRAPPC9, TP53INP1, STUB1, CXCL1, ALPG
Column: 12884_2023_6211_MOESM1_ESM.xlsx-merge4-Supplementary_file_1_List_of_autophagy-related_genes
Caption: The dataset GSE750**1**  Additional file 1: Supplementary file 1. List of autophagy-related genes

Paper: PMC10759589
